Source: Rummagene, which extracts columns of genes from supplementary tables. Genes are given as human symbols even where the study used another organism, and not in the table's order.

Genes (2059): A1CF AADAC AAK1 AASS ABAT ABCA1 ABCA5 ABCA6 ABCA8 ABCB1 ABCB11 ABCB4 ABCC2 ABCC3 ABCC6 ABCC9 ABCD3 ABCE1 ABHD12 ABHD2 ABHD3 ABI1 ABI2 ABLIM3 ABTB2 ACAD11 ACADSB ACADVL ACAT2 ACKR3 ACMSD ACOT12 ACSL3 ACSL4 ACSM2A ACSM2B ACSM3 ACSS2 ACTN1 ACTN4 ACTR3 ACVR1 ACVR1B ACVR2B ACYP2 ADAM10 ADAM19 ADAMTS1 ADAMTS17 ADAMTSL1 ADARB1 ADD3 ADGRD1 ADGRG6 ADGRG7 ADH1B ADH4 ADIPOR2 ADK ADRA1A ADRA1B ADTRP AFDN AFF1 AFG1L AFM AGBL1 AGBL4 AGL AGMO AGPS AGT AGXT2 AHCYL2 AHI1 AHNAK AHSG AIG1 AK2 AK4 AK7 AKAP11 AKAP12 AKAP7 AKR1C2 AKR1C8 ALAS1 ALB ALDH1A1 ALDH1A2 ALDH1L1 ALPK1 ALPK2 ALPL AMBP AMOTL1 ANAPC16 ANGPTL4 ANK3 ANKH ANKIB1 ANKLE2 ANKRD24 ANKRD28 ANKRD36 ANKRD36C ANKRD44 ANKS1A ANKS1B ANKUB1 ANO5 ANTXR2 ANXA2 ANXA5 AOAH AOX1 AP3D1 AP3S1 APBA1 APBB1IP APCS APLP2 APOA1 APOC1 APOC2 APOL1 APOL6 APP APPL2 AR ARAP2 ARFGEF2 ARG1 ARGLU1 ARHGAP12 ARHGAP15 ARHGAP18 ARHGAP32 ARHGAP35 ARHGEF11 ARHGEF12 ARHGEF18 ARHGEF26 ARHGEF28 ARHGEF40 ARID1B ARID2 ARID3A ARIH1 ARK2C ARL15 ARMC8 ARRB1 ARSB ASAP1 ASGR1 ASIC2 ASPH ASTN2 ATAD2 ATAD3B ATAD3C ATF5 ATF6 ATF7IP2 ATG10 ATIC ATM ATOSA ATP11B ATP13A3 ATP1A1 ATP1B1 ATP2B1 ATP2B2 ATP2B4 ATP8B1 ATP9A ATR ATRN ATRNL1 ATXN1 ATXN2 ATXN7L1 AUTS2 AXIN1 AZGP1 B2M B3GALNT2 B3GAT3 BAALC BAAT BACH2 BAG3 BAIAP2L1 BAZ1A BAZ1B BAZ2A BCAR3 BCAS3 BCKDHB BCL2L1 BCLAF1 BCO2 BCR BDP1 BHLHE40 BHMT BHMT2 BICD1 BKGD BLTP2 BMAL1 BMAL2 BMERB1 BMP2K BMS1 BOD1L1 BORCS5 BRAF BRD2 BRD4 BRI3 BRWD1 BRWD3 BTBD2 BTBD7 BTBD9 BTG1 BTG2 C11orf96 C1GALT1 C1R C1RL C3 C4BPA C4BPB C5 C6 C8A C9 CAAP1 CACNA1A CACNA1D CACNA2D1 CACNB2 CACYBP CADM2 CALD1 CALN1 CAMK1D CAMK2D CAMKMT CAMTA1 CAP2 CAPN12 CAPN15 CAPN7 CARD8 CASK CASP4 CAST CATSPERB CBFA2T2 CBFB CBL CBLB CBR4 CBX3 CCDC122 CCDC148 CCDC171 CCDC50 CCDC57 CCDC6 CCDC91 CCNC CCND1 CCND3 CCNI CCNL1 CCNL2 CCNY CCSER1 CCSER2 CCT6A CD164 CD9 CDA CDC14B CDC37 CDC37L1 CDC73 CDH12 CDH13 CDH18 CDH23 CDH4 CDHR3 CDK11B CDK12 CDK13 CDK14 CDK19 CDK6 CDK8 CDKAL1 CDO1 CDON CDS2 CDYL2 CECR2 CELF1 CEP57 CEP70 CERS4 CERS6 CERT1 CES1 CFAP20DC CFAP69 CFAP97 CFB CFHR3 CFLAR CHCHD3 CHD6 CHDH CHIC2 CHKA CHLSN CHN2 CHORDC1 CHPT1 CHRNA4 CHST11 CHST9 CHSY3 CKMT2 CLASP2 CLCN5 CLDN14 CLIP4 CLMN CLNK CLNS1A CLOCK CLPTM1L CLTA CLU CLUH CLYBL CMC1 CMC2 CMTM8 CNKSR2 CNN3 CNOT12 CNOT2 CNTLN CNTN4 CNTN5 CNTNAP2 CNTNAP3B COBL COBLL1 COG3 COG5 COL18A1 COL25A1 COMMD1 COMMD10 COP1 COPA COQ8A CORO1C CPB2 CPEB4 CPM CPNE8 CPPED1 CPQ CPS1 CPT1A CRADD CREB3L2 CREB3L3 CRIM1 CROT CRP CRPPA CRY1 CRY2 CRYBG3 CRYL1 CRYZ CSMD1 CSNK1G1 CSNK1G3 CTDSPL CTNNA1 CTNNA2 CTNNAL1 CTNND2 CUL3 CUX1 CUX2 CWC25 CXADR CYFIP1 CYP21A2 CYP2A6 CYP2A7 CYP2B6 CYP2C18 CYP2C8 CYP2C9 CYP3A4 CYP3A43 CYP3A5 CYP3A7 CYP4V2 CYP51A1 DAAM1 DAB1 DAB2IP DAG1 DAP DAPK1 DAPK2 DCAF10 DCAF5 DCAF6 DCDC2 DCP1A DCUN1D4 DDAH1 DDIT3 DDR2 DDX10 DDX18 DDX21 DDX23 DDX24 DDX27 DDX39B DDX3Y DDX42 DDX46 DDX5 DDX55 DECR1 DENND1A DENND1B DENND2A DENND4A DENND5A DENND5B DERA DHCR24 DHODH DHRSX DHTKD1 DHX34 DHX36 DIAPH1 DIAPH2 DIPK1A DKC1 DLG1 DLG2 DLGAP1 DLGAP2 DLGAP4 DLST DMD DMGDH DNAH1 DNAH14 DNAJA1 DNAJB1 DNAJC12 DNAJC2 DNAJC3 DNMBP DNMT1 DOCK1 DOCK10 DOCK4 DOCK5 DOCK8 DOCK9 DOP1A DOP1B DPF3 DPP6 DPP9 DPY19L1 DPYD DRC8 DSCAM DSCAML1 DSEL DST DTNA DTX4 DUSP10 DUSP16 DUSP5 DYM DYNC1H1 DYRK1A DYSF ECHDC2 EEF1A1 EEF1D EEF2 EEIG1 EEPD1 EFCAB13 EFHD1 EFL1 EFR3A EGR1 EHBP1 EHBP1L1 EIF2AK3 EIF3A EIF3B EIF3J EIF3L EIF4A1 EIF4A2 EIF4G3 EIF5 EIF5B ELF1 ELF2 ELL2 ELOVL2 ELOVL5 ELOVL6 ELP4 EMC1 EML3 EML4 EMP2 ENC1 ENPEP ENPP2 ENTPD7 EP400 EPB41 EPB41L2 EPB41L4B EPB41L5 EPHA6 EPHX1 EPS8 ERBB3 ERBIN ERC1 ERCC1 ERCC5 ERI2 ERLIN1 ERN1 ERRFI1 ESR1 ESYT2 ETFA ETFB ETNK1 ETV6 EVA1A EVA1C EVI5 EVL EXOC4 EXOC6 EXOC6B EXPH5 EXT1 EXTL3 EYS F12 F2 F5 F9 FABP1 FADS1 FAF1 FAH FAM114A1 FAM13A FAM13C FAM162A FAM169A FAM171A1 FAM20A FAM20C FANCC FARP1 FAXDC2 FBP1 FBRSL1 FBXL17 FBXL18 FBXL4 FBXO11 FBXO17 FBXO25 FBXO31 FBXO9 FBXW11 FBXW7 FDPS FDX1 FEM1C FER FGA FGB FGD4 FGD5 FGF14 FGG FGGY FGL1 FHIP1A FHIT FKBP5 FLOT2 FLRT3 FLVCR2 FMNL2 FMO3 FN1 FNBP1L FNBP4 FNDC3A FNDC3B FNIP1 FOCAD FOSL2 FOXJ3 FOXK2 FOXN2 FOXN3 FOXO1 FOXO3 FOXP1 FOXP2 FPGS FRMD4A FRMD4B FRMD6 FRRS1 FRS2 FRY FST FTCD FTCDNL1 FURIN FYB1 FYB2 G0S2 G3BP2 GAB1 GAB2 GADD45G GAK GALNT17 GALNT18 GALNT2 GALNTL6 GANC GAREM1 GAS2 GATA4 GATAD2A GATAD2B GBE1 GBP1 GC GCKR GCLC GCLM GCN1 GCNT1 GDA GDF15 GFOD2 GIGYF1 GIPC1 GK GKAP1 GLG1 GLIS3 GLYAT GMEB1 GNA14 GNAO1 GNAQ GNAS GNE GNG12 GNG7 GNL2 GNL3 GOLGA8A GOLGB1 GOLM1 GOLPH3 GON4L GOT1 GPAM GPAT3 GPATCH4 GPATCH8 GPBP1L1 GPC3 GPC5 GPC6 GPHN GPLD1 GPM6A GPR137C GPR39 GPRIN3 GPT2 GPX3 GRAMD2B GRAMD4 GREB1 GREB1L GREM2 GRHL1 GRHPR GRID2 GRK5 GRM7 GRM8 GRTP1 GSAP GSE1 GSK3B GSTK1 GTF2H1 GTF2IRD1 GTPBP4 GUCD1 GYG2 GYS2 HABP2 HABP4 HACD2 HACD3 HAL HAO1 HAO2 HAUS6 HBP1 HCK HDAC4 HDAC5 HDAC6 HDAC8 HDAC9 HDHD5 HEATR1 HECTD2 HECW2 HELB HELZ HERC2 HERPUD1 HERPUD2 HGD HGSNAT HIBADH HIF1A HIGD1A HIPK2 HIVEP1 HLA-E HLF HMGB1 HMGCS1 HMGCS2 HNF4A HNF4G HNMT HNRNPA1 HNRNPA2B1 HNRNPA3 HOGA1 HOMER1 HOMER2 HP HPN HPS5 HRG HS1BP3 HS2ST1 HS3ST3B1 HSD11B1 HSD17B11 HSD17B12 HSD17B4 HSD17B6 HSP90AA1 HSP90AB1 HSPA1A HSPA1B HSPA4L HSPA8 HSPD1 HSPH1 HTRA1 HYCC2 HYDIN IARS1 ICA1 ICAM1 IDH2 IER2 IER3 IFNAR2 IFNGR1 IFT88 IGF1 IGF2 IGF2BP2 IGF2BP3 IGF2R IGFBP1 IGFBP2 IGFBP4 IK IL1RAPL1 IL1RN IL32 IL4R IL6R IL6ST IL7 ILF3 IMMP1L IMMP2L INF2 INHBA INSIG2 INSR INTS10 INVS IP6K3 IPO7 IQCB1 IQCN IQGAP2 IQSEC1 IRAK2 IRF1 IRF2 IRS2 ISM1 ITCH ITFG1 ITGA1 ITGA5 ITGA6 ITGA9 ITIH1 ITIH3 ITIH4 ITPK1 ITPR1 ITPR2 ITSN1 IYD JADE3 JAK2 JAZF1 JMJD1C JUN JUNB JUND KANK1 KANSL1 KANSL1L KAT2B KAT6B KATNAL2 KAZN KCND3 KCNIP4 KCNK1 KCNMA1 KCNT2 KDM2B KDM3A KDM4C KDM5A KDM6A KHDRBS3 KHK KIAA0232 KIAA0319L KIAA0586 KIAA1671 KIAA1958 KIF13B KIF21A KIF6 KIFC3 KLF11 KLF12 KLF13 KLF6 KLF9 KLHDC4 KLHL2 KLHL29 KMO KMT2B KMT2C KNDC1 KNG1 KPNA1 KPNA3 KRABD1 KREMEN1 KYAT1 KYAT3 KYNU L3MBTL4 LAMA5 LAMC1 LAP3 LARGE1 LARP1B LASP1 LCOR LCORL LDB2 LDHC LDLRAD4 LENG8 LEPR LETM1 LGALS8 LGR4 LHPP LIMCH1 LIMK2 LIN52 LIN7A LINC02798 LIPC LIPG LITAF LMBR1 LMBRD1 LMO7 LNPEP LNX1 LONP2 LONRF2 LOXL4 LPA LPCAT3 LPIN2 LPP LRBA LRCH1 LRG1 LRIG1 LRMDA LRP1B LRP5 LRPPRC LRRC1 LRRC28 LRRC4C LRRC8D LRRFIP2 LSAMP LSG1 LSM14A LSS LTBP1 LTV1 LUC7L3 LURAP1L LYN MACF1 MACROD2 MAFK MAGED1 MAGI1 MAGI2 MAGI3 MALT1 MAML2 MAMLD1 MAN1A1 MAN1A2 MAN2A1 MAN2A2 MAN2C1 MAOA MAOB MAP2K3 MAP2K4 MAP2K5 MAP3K13 MAP3K14 MAP3K2 MAP3K20 MAP3K5 MAP4 MAP4K3 MAPK1 MAPK10 MAPK4 MAPK8 MARCHF6 MASP1 MAST4 MAT1A MAX MBD3 MBD5 MBNL1 MBNL3 MCC MCTP1 MDC1 MDM4 MDN1 MEAF6 MED13L MED27 MEF2A MEGF9 MET METAP2 METTL15 MFHAS1 MFSD2A MGAT4C MGAT5 MGMT MIA2 MIB1 MICAL2 MICAL3 MICU1 MICU2 MIDEAS MIDN MKLN1 MKNK2 MLH3 MLIP MLLT1 MLLT10 MLPH MLXIP MNAT1 MOB3B MOB4 MON2 MPDZ MPRIP MRC1 MRPL20 MRPS6 MRTFB MSH3 MSMO1 MSN MSRA MST1 MT-ATP6 MT-ATP8 MT-CO1 MT-CO2 MT-CO3 MT-CYB MT-ND1 MT-ND2 MT-ND3 MT-ND4 MT-ND5 MT-ND6 MT1E MT1G MT1H MT1M MT2A MTCH2 MTF2 MTHFD1L MTHFD2L MTHFS MTM1 MTMR3 MTMR4 MTSS1 MTUS2 MTX2 MUC3A MYBBP1A MYC MYH10 MYH14 MYH9 MYLK MYO10 MYO18A MYO1B MYO1D MYO5B MYOM1 MYRIP N4BP2L1 N4BP2L2 NAALADL2 NABP1 NADK2 NAMPT NAPEPLD NASP NAT10 NBPF14 NBPF20 NBPF26 NCALD NCKAP1 NCKAP5 NCLN NCOA1 NCOA2 NCOA3 NCOA6 NCOA7 NCOR1 NCOR2 NDE1 NDRG1 NDUFAF6 NEBL NECTIN2 NEDD4 NEDD4L NEDD9 NEK6 NEK7 NF1 NFAT5 NFATC2 NFATC3 NFIA NFIB NFIC NFKBIA NFX1 NFYC NHERF1 NHSL1 NHSL3 NID1 NINL NIPAL1 NIPBL NLGN4Y NLK NMT1 NNMT NOC3L NOL10 NOL8 NOLC1 NOM1 NOP14 NOP56 NOP58 NOS1AP NOTCH2 NPEPPS NPIPB15 NPIPB5 NPM1 NPTN NR1I2 NR3C2 NR4A1 NR4A2 NR5A2 NR6A1 NRDC NREP NRG1 NRG3 NRP1 NRXN1 NRXN3 NSMCE2 NSUN6 NT5C2 NT5DC1 NTN1 NTN4 NUCLEOLIN NUDT9 NUMB NUP107 NUP210L OCLN ODC1 ONECUT2 OPCML ORC2 ORM1 OSBPL11 OSBPL6 OSBPL9 OSMR OTC OTUD4 OTUD7B OTULIN PA2G4 PABPC1 PABPC4 PACS1 PAFAH1B2 PAK1 PAN2 PARD3 PARD3B PARP1 PARP4 PARP9 PATJ PATL1 PBLD PCCA PCDH15 PCDH9 PCF11 PCGF5 PCSK6 PDCD11 PDCD4 PDCD6 PDCD7 PDE11A PDE3B PDE4C PDE4D PDE7B PDE9A PDHX PDIA5 PDLIM1 PDPR PDS5A PDS5B PDSS2 PDZD2 PDZD8 PEAK1 PEG3 PEPD PER1 PER2 PERP PEX14 PEX3 PFKFB1 PFKFB3 PGBD5 PGCKA1 PGGHG PGM1 PGPEP1 PGS1 PHACTR1 PHACTR2 PHAF1 PHC3 PHF8 PHIP PHKA2 PHLDA1 PHLPP1 PI4KA PIAS1 PID1 PIEZO1 PIEZO2 PIK3AP1 PIK3C2G PIK3R1 PIM1 PIP4K2A PITPNB PITPNC1 PITPNM2 PKD1L3 PKHD1 PKIG PKP2 PKP4 PLA2G12B PLA2G2A PLCB1 PLCG2 PLCL1 PLCL2 PLEKHA5 PLEKHA6 PLEKHA7 PLEKHG1 PLEKHG2 PLEKHG3 PLG PLGLB2 PLIN4 PLIN5 PLOD2 PLPP1 PLPP3 PLPPR1 PLS3 PLSCR4 PLXDC2 PLXNB1 PLXNB2 PLXNC1 PNISR PNPLA3 POGZ POLA1 POLR1E POLR2B POLR2J3 PON2 PON3 POR PPARG PPARGC1A PPARGC1B PPFIBP1 PPIG PPL PPM1B PPM1G PPM1L PPP1CB PPP1R10 PPP1R12B PPP1R13B PPP1R15A PPP1R1C PPP1R21 PPP1R9A PPP2CB PPP2R2A PPP2R2D PPP2R3A PPP2R5A PPP3CA PPP3R1 PPP4R1 PPP4R2 PPP4R3A PPP6R2 PPP6R3 PPRC1 PRDX6 PRG4 PRH1 PRICKLE2 PRKAA2 PRKCA PRKCI PRKDC PRKG1 PRKRA PRLR PROS1 PROSER2 PRPF38B PRRC2B PRRC2C PRRG4 PSD3 PSD4 PSMA1 PSMD1 PSMD7 PSME4 PTBP1 PTBP2 PTBP3 PTGFRN PTGR1 PTK2 PTMA PTMS PTP4A1 PTPN3 PTPN9 PTPRD PTPRF PTPRJ PTPRK PTPRM PTPRT PTS PUDP PUM2 PUM3 PUS7 PXDNL PZP QKI RAB10 RAB11FIP3 RAB1A RAB28 RAB2A RAB3B RAB3GAP1 RAB3IP RAB4A RAB7A RABEPK RABGAP1 RABGAP1L RAD23B RAD50 RAI1 RALGAPA1 RALGAPA2 RALGDS RALGPS2 RANBP10 RANBP17 RANBP2 RANBP9 RANGAP1 RAP1A RAP1GAP RAPGEF1 RAPGEF2 RAPGEF4 RAPGEF5 RAPGEF6 RARRES2 RASA2 RASD1 RASGEF1B RASSF8 RB1CC1 RBFOX1 RBFOX2 RBM17 RBM25 RBM47 RBMS1 RBMS3 RCC1 RCL1 RCOR1 RCOR3 RDX RECK REDIC1 REEP3 RELN REPS2 REV3L REXO1 RFFL RFTN1 RGL1 RGN RHOBTB3 RHOU RHPN2 RIC8B RICTOR RIN2 RIOK3 RND1 RND3 RNF103 RNF125 RNF13 RNF138 RNF144B RNF149 RNF152 RNF157 RNFT2 RNGTT ROBO2 ROCK2 RORA RORC RPGR RPH3AL RPL13 RPL17 RPL22 RPL3 RPL37 RPL7L1 RPRD1B RPS24 RPS4Y1 RPS6KA3 RPS6KC1 RPS8 RPS9 RRBP1 RREB1 RRP12 RSL1D1 RSPRY1 RSRC1 RSRC2 RUFY3 RUNX1 RUVBL2 RWDD3 RXRA RYBP RYR2 SAA1 SAA2 SACK1G SAFB SAFB2 SAMD12 SAMD5 SAMHD1 SASH1 SAT1 SBF2 SBNO2 SCAF8 SCAP SCAPER SCARB2 SCFD2 SCG5 SCLT1 SCMH1 SCML1 SCML4 SCP2 SDC4 SEC14L2 SEC16A SEC16B SEC23A SEC24B SEL1L SEMA3E SEMA4B SENP7 SEPTIN1 SEPTIN7 SEPTIN9 SERBP1 SERGEF SERINC5 SERPINA1 SERPINA10 SERPINA11 SERPINB1 SERPINE1 SERPINH1 SESN1 SETBP1 SETD3 SF3B1 SF3B3 SFMBT1 SFPQ SFXN1 SFXN5 SGCZ SGK1 SGK2 SGK3 SGMS1 SH2D4A SH3BP2 SH3D19 SH3KBP1 SH3PXD2A SH3RF1 SHANK2 SHB SHC1 SHFL SHISA5 SHMT1 SHOC2 SHROOM2 SHROOM3 SHTN1 SIK2 SIK3 SIPA1L1 SIPA1L2 SIRT5 SKI SKIC3 SLAIN2 SLC13A3 SLC15A4 SLC16A12 SLC16A7 SLC17A2 SLC17A4 SLC17A9 SLC19A2 SLC19A3 SLC1A1 SLC1A2 SLC20A1 SLC22A10 SLC22A23 SLC22A25 SLC22A3 SLC22A9 SLC25A13 SLC25A15 SLC25A16 SLC25A18 SLC25A20 SLC25A27 SLC25A30 SLC25A33 SLC25A37 SLC26A3 SLC27A2 SLC27A5 SLC28A1 SLC2A2 SLC2A9 SLC35D2 SLC35F5 SLC37A1 SLC38A2 SLC38A4 SLC39A11 SLC39A14 SLC41A2 SLC43A3 SLC4A4 SLC5A6 SLC66A2 SLC7A1 SLC7A2 SLC8A1 SLC8B1 SLC9A8 SLC9D1 SLCO1B1 SLCO1B3 SLCO2B1 SLMAP SLTM SLX4IP SMAD1 SMAD2 SMAD3 SMAD5 SMARCA2 SMARCA5 SMARCC1 SMC4 SMC5 SMG1 SMOC1 SMURF1 SMYD3 SNAP25 SNAP29 SNRPN SNTB1 SNTG1 SNX1 SNX14 SNX30 SNX4 SNX8 SNX9 SOBP SOCS3 SOD2 SON SORBS1 SORBS2 SORCS2 SORT1 SOS1 SOX6 SP100 SP110 SP140L SPAG9 SPATA6L SPATS2L SPC25 SPECC1L SPEN SPG7 SPIN1 SPP2 SPPL3 SPRY2 SPSB1 SPTBN1 SPTBN2 SPTLC3 SQSTM1 SRCAP SRD5A1 SREBF1 SREBF2 SREK1 SRGAP1 SRPK1 SRPK2 SRRM1 SRRM2 SRRT SRSF11 SRSF3 SRSF4 SRSF6 SSBP2 SSBP3 SSH2 SSUH2 ST18 ST3GAL3 ST3GAL6 ST6GAL1 ST6GALNAC3 ST6GALNAC6 STAT3 STAT4 STAU1 STAU2 STEAP1B STEAP4 STIP1 STK3 STOM STON2 STOX2 STRBP STRN STX7 STXBP4 STXBP6 SUCLG2 SUGCT SULF2 SULT1C2 SULT2A1 SUPT16H SUPT3H SUPT5H SUPT6H SUSD4 SYBU SYN3 SYNE1 SYNE2 SYNPO SYT12 SYT7 TAB3 TACC1 TAF1D TAFA5 TANC1 TANK TARS1 TAT TBC1D16 TBC1D5 TBC1D8 TBCA TBCEL TBCK TBL1X TBL1XR1 TC2N TCAIM TCERG1 TCF12 TCF4 TCF7L1 TCF7L2 TCIM TCP11L2 TDO2 TEAD1 TEAD4 TENM1 TENM2 TENM3 TENT2 TENT4A TENT5A TEX11 TEX2 TF TFB1M TFDP2 TFG TGFB3 TGFBR1 TGFBR2 TGFBR3 TGIF1 TGM2 THADA THBS1 THRB THSD4 TIAM1 TIMP1 TIPARP TJP2 TLCD4 TLE1 TLE3 TLK1 TLN1 TM4SF1 TM4SF4 TM7SF3 TM9SF3 TMCC1 TMED5 TMEM123 TMEM131L TMEM132D TMEM176B TMEM220 TMEM245 TMEM266 TMEM41B TMEM45B TMEM87A TMOD1 TMPO TMPRSS6 TMX3 TMX4 TNFAIP8 TNFRSF10D TNFRSF1B TNFSF14 TNIK TNK2 TNKS TNKS2 TNRC18 TNRC6B TNS3 TOM1L1 TOP1 TOP1MT TOP3A TOR1AIP2 TOX2 TP53INP1 TPCN1 TPM1 TPM4 TPR TPRG1 TPST1 TPT1 TRABD2B TRAK2 TRANK1 TRAP1 TRAPPC8 TRIM15 TRIM2 TRIM24 TRIM25 TRIM27 TRIM38 TRIM44 TRIM69 TRIO TRMT11 TRMT9B TRPM7 TSC22D1 TSC22D2 TSHZ2 TSPAN14 TSR1 TTBK2 TTC17 TTC21B TTC22 TTC28 TTC38 TTC39C TTC7A TTC7B TTC8 TTR TUBGCP5 TUT4 TXLNG UACA UBAP1 UBASH3B UBB UBE2B UBE2D2 UBE2E2 UBE2E3 UBE2H UBE2K UBE2W UBE3A UBL3 UBR2 UBR3 UBXN4 UGP2 UGT2B7 ULK1 ULK4 UNC13B UPB1 UPF2 UPF3B UPP2 USP15 USP25 USP31 USP32 USP35 USP36 USP47 USP53 USP9X USP9Y UTP20 UTY UXS1 VAC14 VAV2 VEGFA VKORC1L1 VMP1 VPS53 VPS54 VTI1A VTN VWA8 WDFY2 WDR36 WDR4 WDR43 WDR59 WDR72 WEE1 WHAMM WHR1 WNK1 WNK3 WNT11 WWC1 WWC2 WWOX WWP1 WWTR1 XAF1 XDH XKR6 XPO1 XPR1 YAF2 YBX3 YWHAE YWHAQ YWHAZ ZBTB16 ZBTB20 ZBTB21 ZBTB7A ZC3H13 ZC3H18 ZCCHC2 ZCCHC24 ZFAND3 ZFAND5 ZFP36 ZFP36L2 ZFPM2 ZFR ZFX ZFY ZFYVE28 ZHX2 ZMYM2 ZNF10 ZNF121 ZNF148 ZNF189 ZNF217 ZNF254 ZNF277 ZNF385B ZNF385D ZNF407 ZNF438 ZNF44 ZNF460 ZNF512B ZNF516 ZNF518A ZNF592 ZNF618 ZNF644 ZNF654 ZNF69 ZNF700 ZNF780B ZNF782 ZNF787 ZNF827 ZNFX1 ZNRF1 ZNRF2 ZNRF3 ZYG11B
Column: 41467_2023_42418_MOESM10_ESM.xlsx-Feuil1-Supplementary_Data_8_Differentially_expressed_genes_between_mosaic_and_non-mosaic_hepatocytes_in_patients_3115_3559_4001_and_2996_in_snRNAseq; 41467_2023_42418_MOESM13_ESM.xlsx-Figure_5g-Gene
Caption: from 2.6 to 17.4 months. After quality controls, we obtained 9,760 snRNAseq profiles (median 277**8**)  Supplementary Data 8

Genes (37): ACTA2 ADH1B AFP ANK1 AXIN2 BUB1 CD34 CDC20 CNN1 COL1A1 COL1A2 DLK1 EPCAM FAP GLUL GPC3 HBG1 HBM HNF4A IGF1 IGF1R IGF2 IGFBP3 IGFBP5 IGFBP6 KIT KRT23 LGR5 LIN28B MKI67 MMP2 MMP9 TAGLN TBX3 THY1 UGT2B7 VIM
Column: 41467_2023_42418_MOESM13_ESM.xlsx-Figure_1d_heatmap-Unnamed_0
Caption: Source Data

Genes (26): ACTA2 AFP ALB APOC1 APOC2 AXIN2 C3 CNN1 COL1A1 DLK1 DUSP9 ELN F2 GLUL GPC3 IGF2 IGFBP1 IGFBP2 IGFBP3 MUC5B MUC6 PLN TAGLN TF THY1 VIM
Column: 41467_2023_42418_MOESM13_ESM.xlsx-Figure_4e-Unnamed_0
Caption: Source Data

Genes (474): A1BG A1CF A2M AADAC ABCC2 ACSL1 ACSL3 ACSL4 ACTA2 ACTB ADAM9 ADH4 AFDN AFM AGT AGTR1 AHNAK AHSA1 AHSG AKR1A1 ALB ALDOB AMBP ANG ANP32E APOA1 APOA2 APOA4 APOA5 APOB APOC1 APOC2 APOC3 APOC4 APOH APOM APP ARF3 ARF4 ARG1 ARGLU1 ARHGAP17 ARLN ARMCX3 ARPC2 ARPC5 ASAH1 ASGR2 ASS1 ATF5 ATN1 ATP1B1 ATP5IF1 ATP5ME ATP5PF AURKAIP1 AZGP1 B2M BAAT BANF1 BEX3 BHLHE40 BRD4 BSDC1 BST2 C11orf96 C1QB C1R C1S C1orf198 C2 C2orf72 C3 C4BPA C5 C7 C8A CANX CAPZA2 CAVIN1 CCDC12 CCL14 CCL20 CCN2 CCNI CCT3 CD14 CD302 CDC42BPB CDC42EP1 CDK4 CEBPD CFB CFH CFHR2 CFI CHCHD1 CHCHD2 CLEC4M CLPTM1L CMPK1 CNBP CNDP2 CNIH1 CNOT7 COL1A2 COL3A1 COL4A2 COPS9 COPZ1 COX4I1 COX5B COX7C CP CPB2 CPN2 CREBZF CRELD2 CRIM1 CRIP2 CTDSP1 CTDSP2 CTNNB1 CTSB CTSL CYB5A CYC1 CYP2A6 CYP2B6 CYP2C8 CYP2E1 CYP3A5 CYP3A7 CYP4A11 DBI DCN DDRGK1 DDX24 DHCR24 DHCR7 DIDO1 DNASE1L3 DNPEP DPYS DPYSL2 DR1 EBPL ECI1 EEF1B2 EEF2 EEIG1 EIF3A EIF4A1 EIF4H ELL2 ENO1 EPHX1 ERRFI1 F12 F13B F2 F5 F9 FABP1 FAM3C FBN1 FBP1 FCGRT FERMT2 FGB FGG FGL1 FKBP8 FLII FLNA FN1 FOSB FST FTH1 FTL FUS FXYD1 FXYD6 G3BP2 G6PC1 GABARAP GABARAPL2 GADD45B GAMT GATM GC GDF15 GGNBP2 GK GNPTG GOLPH3 GPC3 GSTK1 GSTO1 GSTP1 GTF3C6 H4C1 H4C4 HABP2 HAGH HAMP HBA2 HBB HBD HDGF HINT1 HLA-DMA HMGA1 HMOX1 HNRNPA0 HNRNPA3 HNRNPDL HNRNPUL1 HP HPD HPX HRG HSD11B1 HSD17B11 HSD17B13 HSP90AA1 HSP90AB1 HSPA1A HSPA1B HSPA5 HSPB1 HSPD1 HSPG2 HSPH1 IER2 IFI6 IFITM3 IFNGR2 IGF2 IGFBP1 IGFBP2 IGFBP3 IL1R1 IL4R IL6ST ILF3 ITIH1 ITIH2 ITIH3 ITIH4 ITM2B JUN JUNB KDELR2 KDM6B KLF6 KLF9 KNG1 LASP1 LBP LDLR LECT2 LENG8 LEPR LGALS3BP LIFR LIPC LMNA LONP2 LPCAT1 LPIN2 LRG1 LTAP1 LUC7L3 MAP2K2 MARCKSL1 MASP1 MASP2 MAT1A MBNL2 MCRIP1 MED13L MEPCE MFSD11 MGST1 MRFAP1L1 MS4A6A MT1G MT1H MT1X MT2A MXRA7 MYADM MYH9 NDRG2 NDUFB7 NDUFS6 NDUFV1 NFE2L2 NFIC NFKB2 NNMT NUCLEOLIN OBSL1 OIT3 ORM1 ORM2 OS9 OTC PA2G4 PALM2AKAP2 PAXBP1 PCBD1 PCBP1 PCBP2 PCK1 PCOLCE PDGFRB PDLIM3 PEMT PFN1 PGLYRP2 PHLDA1 PHYH PIM3 PITPNA PLAUR PLEC PLEKHG2 PLIN2 PLXND1 PNPLA2 POLR2F PON1 PON2 PON3 POR PPIB PPP1R10 PPP1R14A PPP1R15A PPP1R1A PPP1R9B PPP4R2 PPP6R2 PRAP1 PRDX6 PRKAR1A PROS1 PRRC2C PSAP PSMA7 PTEN PTGES3 PTGR1 PTK2 PXDC1 QDPR RBM14 RBM39 RBM42 RBP4 RCL1 REEP5 RELA REXO2 RHOB RIDA RMND5A RNF11 RNF213 RSRP1 RTF2 RUSF1 RXRA S100A6 SAA4 SAFB SAT1 SC5D SCD SCP2 SDC4 SDF4 SDHA SELENOP SERF2 SERPINA1 SERPINA3 SERPINA5 SERPINA6 SERPINA7 SERPINC1 SERPIND1 SERPINE1 SERPINF1 SERPING1 SH3BP5 SHBG SLC20A1 SLC25A13 SLC25A3 SLC27A2 SLC2A4RG SLC38A2 SLC38A3 SLC38A4 SLC3A2 SLCO1B1 SMARCE1 SMCHD1 SMTN SNRNP70 SNRPD1 SOCS3 SPON2 SPP2 SQSTM1 SRRM2 SRRT SRSF2 SRSF3 ST6GAL1 STOM SULT2A1 TAGLN TAGLN2 TARS1 TF TFR2 TIMP1 TLCD4 TLN1 TMBIM6 TMED2 TMEM123 TMEM176A TMEM176B TMSB4X TNKS2 TNXB TP53I11 TPM2 TPP1 TRIB1 TSPAN4 TTC3 TTC36 TTR TYROBP UBA52 UBB UBC UBE2Q1 UBXN6 UGT1A1 UGT2B10 UGT2B7 UQCRB UQCRQ USP22 USP36 VAMP5 VNN1 VTN WSB1 YIPF3 YIPF4 YPEL3 ZBTB7A ZC3H4 ZFAND5 ZFP36 ZSCAN18
Column: 41467_2023_42418_MOESM13_ESM.xlsx-Figure_4f-Unnamed_0
Caption: Source Data

Genes (448): ACAN ACTA2 ACTG2 ADAMTS12 ADAMTS15 ADAMTS16 ADAMTS2 ADAMTS3 ADAMTS7 ADAMTS9 ADCY3 ADCY5 ADCYAP1 ADGRA2 ADGRD1 ADGRG1 ADM2 AEBP1 AGPAT4 AIF1L ALOXE3 ALPK3 AMPH ANGPT2 ANKRD65 ANTXR1 ANXA2 APLP1 ARHGAP23 ARHGEF17 ARL4A ARMC3 ARMCX2 ASB16 ATP1B3 ATP2C2 B3GNT5 B3GNT9 BACE2 BCAT1 BCL2 BCL6B BEND6 BOC BPI C3orf70 C7 CACNA1C CACNB3 CAPG CAV1 CAVIN1 CBLN1 CCBE1 CCDC149 CD177 CD248 CD34 CD93 CDC42BPG CDH16 CDR2L CEBPE CERCAM CHD3 CHRNA7 CHST1 CHST15 CHST3 CILP2 CLDN11 CLDN6 CLIP2 CLIP3 CLSTN1 CNN1 COL13A1 COL14A1 COL16A1 COL17A1 COL1A1 COL1A2 COL3A1 COL4A1 COL4A2 COL4A4 COL5A1 COL5A2 COL6A1 COL6A2 COL6A3 COL9A2 COLEC12 CPXM1 CRACD CRACDL CRB2 CREB3L1 CRISPLD2 CRMP1 CRYBG2 CSF3R CSMD2 CTBP2 CTHRC1 CTNND2 CTSV CUEDC1 CYP19A1 CYTH3 DACT3 DAGLA DBN1 DCLK1 DENND2A DHRS7 DIRAS1 DKK3 DLG3 DNAJA4 DNAJB5 DOK5 DPYSL3 DUSP4 DZIP1 ECSCR EDNRA EFNA5 EGFLAM EHD2 ELFN2 ELN ELOVL7 ENTPD1 ENTPD2 ENTREP1 EPB41L1 EPCAM EPHB2 EPHX3 EPN3 ERP27 EVC2 F2RL1 F3 FAIM FAM163A FAM169A FAM3B FANCE FAP FBLN1 FBLN2 FBN1 FBXL7 FGD1 FGFR1 FILIP1 FKBP10 FLNA FLNC FMO1 FOXC1 FREM1 FSTL1 FSTL3 FSTL4 FUT4 GAL GAL3ST4 GALNT17 GAPT GCNT4 GDF11 GDPD5 GFRA3 GIPC3 GJC1 GLIPR2 GNAL GPC3 GPR176 GRIK3 GRK5 GUCY2C HDAC11 HDGFL3 HEG1 HEPH HEYL HOXA2 HS6ST2 HSPB1 HTRA3 IGF1R IGF2 IGFBP5 IGSF1 INPP5J IRAG1 IRAK3 ISX ITGA11 ITGA8 ITGAV ITIH5 JAM3 KANK2 KCNMB1 KCTD10 KIRREL1 KIT KRT15 KRT23 KSR2 LAMA4 LAMB1 LAMC1 LAMC3 LARP6 LAYN LDLRAD3 LDOC1 LGR6 LHFPL2 LMCD1 LMOD1 LOX LOXL1 LRFN4 LRRC15 LTBP4 MAP1A MAP1B MAP6 MAP7D1 MAPK10 MAPK7 MARCHF3 MARK1 MARVELD1 MATN2 MCAM MEGF6 MEIS3 METTL9 MFGE8 MFHAS1 MFSD6 MGP MLLT11 MMP14 MMP2 MMRN1 MOXD1 MPP2 MPP3 MRAS MSRB3 MTCL1 MTMR11 MXRA7 MXRA8 MYL9 MYOCD NACAD NAV3 NCAM1 NCK2 NCS1 NDN NDRG4 NEGR1 NES NEXN NFATC4 NHSL3 NLGN4X NLRP3 NMNAT2 NPNT NR2F1 NRK NRSN2 NT5DC2 NTRK3 NTS NUDT11 OMD ORAI2 OXTR P2RY2 P3H3 PALD1 PALLD PAM PAPLN PCDHB15 PCSK5 PDE1A PDGFB PDGFRB PDP1 PDZRN3 PEG3 PLAC9 PLAT PLN PLPP4 PLPPR3 PLVAP PLXNC1 PMEPA1 PMP22 PNMA1 PODN PODXL POU3F1 PRC1 PRICKLE2 PRR16 PRTN3 PTGIS PTK7 PTN PTPN14 PTX3 PURG PXDN QPCT RAB34 RADIL RAI2 RAMP2 RASL12 RASSF3 RBMS2 RBP2 RCAN3 RECK RERG RETN RFLNA RFTN2 RHOBTB2 RHOJ RNF145 RNF150 RNF24 RRAD S100A6 SCARA3 SCN4A SELENON SERPINE2 SEZ6L2 SFXN3 SGCD SH3PXD2B SH3RF3 SHROOM4 SLC22A17 SLC24A3 SLC27A3 SLC35F2 SLC41A1 SLC6A8 SLC7A1 SLC9A1 SLC9A2 SLC9D1 SLIT3 SMARCD3 SMIM10 SMIM3 SMOC2 SMPDL3B SNAP25 SNCA SNCAIP SOD3 SOX17 SPARC SPHK1 SPINT2 SPOCK1 SPON1 SRC SRL SRPX SSUH2 STING1 STMN2 STMN3 STON1 STX3 SULT1C4 SUSD5 SYNDIG1 SYNM SYP TAGLN TANC2 TCEAL3 TCEAL9 TCF4 TES TGM3 THSD7A THY1 TINAGL1 TIPE3 TMEM132A TMEM132D TMEM184B TMEM59L TMEM98 TNFRSF11A TNFRSF21 TNFSF15 TOR4A TRIM6 TRNP1 TRO TRPC1 TSHZ3 TSPAN11 TUBA1A TUBB2B TULP3 UNC13A UNC5C USP27X VASH1 VCAN VGLL3 VIM VSTM1 WNT10A WWC3 XXYLT1 ZNF423 ZNF436 ZNF439 ZNF697 ZNF703 ZNF750 ZNF853
Column: 41467_2023_42418_MOESM13_ESM.xlsx-Figure_5e-f_supp_figure_16c-d-Upregulated_in_mosaic_samples_in_bulk_RNAseq
Caption: Source Data

Genes (429): A1CF AASS ABCA1 ABCB11 ABCC2 ABCC6 ABHD2 ABHD3 ABLIM3 ABTB2 ACMSD ACOT12 ACSL4 ACSM2A ACSM2B ADD3 ADGRD1 ADK AFF1 AFM AGL AGMO AIG1 ALDH1L1 ANXA2 AP3S1 APBA1 ARG1 ARHGAP32 ARHGEF26 ARHGEF28 ARID3A ARL15 ARRB1 ATAD2 ATF6 ATP1B1 ATP9A ATXN1 AUTS2 AZGP1 BAAT BCAS3 BCKDHB BHMT BHMT2 BMAL1 BRAF BTBD9 C6 CAMK2D CAMKMT CCNY CCSER2 CDC14B CDHR3 CDON CDS2 CEP70 CERS4 CHN2 CKMT2 CLMN CNKSR2 COBL COL18A1 CORO1C CPB2 CPEB4 CPS1 CRADD CRY1 CRY2 CRYL1 CRYZ CTNNA1 CUX2 CXADR CYP2A6 CYP2A7 CYP2C9 CYP3A4 CYP3A43 CYP3A7 DAG1 DCAF6 DCDC2 DENND1A DENND1B DENND5B DHTKD1 DLG1 DMGDH DNAJC12 DPYD DTNA DUSP16 DYRK1A ECHDC2 EEIG1 EEPD1 EFCAB13 EFHD1 ELF1 ELF2 ELL2 ELOVL2 ELP4 EML4 EMP2 ENPP2 EPB41L5 ERC1 ERN1 ERRFI1 EXOC4 F2 F5 F9 FAM169A FAXDC2 FBXO17 FGD4 FGF14 FHIP1A FHIT FKBP5 FLVCR2 FN1 FNDC3A FNIP1 FOXN2 FOXN3 FOXO1 FRRS1 FYB2 GAB2 GAS2 GBE1 GCLM GNAQ GPAM GPBP1L1 GPC3 GPC5 GPC6 GPHN GPLD1 GPT2 GRAMD2B GREB1L GSAP GSK3B GYG2 GYS2 HABP4 HACD3 HAO2 HELZ HGD HIBADH HIVEP1 HLF HNF4A HPN HS1BP3 HS2ST1 ICA1 IGF2 IGF2BP2 IGF2BP3 IGF2R IGFBP1 IGFBP2 IL6R IL6ST IMMP2L IP6K3 IQGAP2 IRS2 IYD JADE3 JAZF1 KATNAL2 KCNT2 KDM6A KIAA0319L KIF13B KIF6 KLF12 KLF6 KLF9 LARGE1 LCOR LDLRAD4 LEPR LIPC LMBR1 LPCAT3 LPIN2 LPP LRCH1 LRMDA LRRC28 LRRC8D LRRFIP2 LSS LURAP1L MACROD2 MAGI1 MAOA MAOB MAP2K4 MAP3K2 MAP4 MASP1 MBNL1 MBNL3 MEF2A MEGF9 MET MGMT MICU1 MLPH MOB3B MRTFB MSRA MT1E MT1H MTCH2 MYH10 MYO1B MYO1D N4BP2L1 NAALADL2 NADK2 NAPEPLD NBPF26 NDUFAF6 NEDD4 NEDD9 NFIA NHSL3 NOS1AP NOTCH2 NR6A1 NRG1 NSMCE2 NT5DC1 OSBPL11 OSBPL6 OSBPL9 OTULIN PAK1 PARD3 PARD3B PATJ PCCA PCGF5 PCSK6 PDE3B PDIA5 PDLIM1 PDSS2 PEG3 PEPD PFKFB1 PHAF1 PHLPP1 PI4KA PIAS1 PID1 PIK3C2G PITPNB PKHD1 PKP2 PLEKHA5 PLEKHA7 PLG PLPP1 PLPPR1 PLXNC1 PON2 POR PPARG PPARGC1A PPL PPM1B PPM1L PPP1R1C PPP2CB PPP2R2A PPP3CA PPP4R2 PRH1 PRICKLE2 PROSER2 PSD3 PTGR1 PTP4A1 PTPRJ PTPRK QKI RAB1A RAB3IP RABGAP1L RALGPS2 RAPGEF2 RASSF8 RBFOX2 RCL1 REPS2 REV3L RGN RHOBTB3 RNF13 RNF152 RORA RPGR RPH3AL RPS6KA3 RREB1 RYBP SBF2 SCAPER SCMH1 SCML1 SFXN5 SGMS1 SH3D19 SHROOM3 SIK3 SIPA1L1 SLC22A10 SLC22A25 SLC22A3 SLC22A9 SLC25A13 SLC25A16 SLC25A18 SLC2A2 SLC2A9 SLC35D2 SLC41A2 SLC66A2 SLC9D1 SLCO1B3 SMOC1 SMURF1 SNAP25 SOBP SORBS1 SORBS2 SOS1 SPATS2L SPC25 SPP2 SRD5A1 SREBF2 SSUH2 ST3GAL3 ST3GAL6 STAT3 STOM STRBP STXBP4 SUCLG2 SUGCT SUPT3H SYBU SYT7 TAT TBC1D5 TBC1D8 TBCA TBCEL TBL1X TBL1XR1 TCF12 TCF7L1 TCP11L2 TEAD1 TENT4A TEX2 THRB TLCD4 TLK1 TM4SF4 TM7SF3 TMEM131L TMPO TNIK TNKS TOM1L1 TOR1AIP2 TP53INP1 TPST1 TTC17 TTC28 TTC39C TTC8 UBE2B UBE2E2 UBE2H UBE2K UBL3 UNC13B UPP2 USP31 USP47 USP9X VKORC1L1 VTI1A VWA8 WEE1 WNK1 WNK3 WWOX XPO1 ZBTB16 ZBTB20 ZFAND3 ZNF189 ZNF254 ZNF385B ZNF516 ZNF518A ZNF782 ZNRF1
Column: 41467_2023_42418_MOESM13_ESM.xlsx-Figure_5e-f_supp_figure_16c-d-Upregulated_in_mosaic_samples_in_snRNAseq
Caption: Source Data

Genes (220): A1BG A1CF A2M AADAC ABCC2 ACSL1 ACSL3 ACSL4 ACTB AFM AGT AGTR1 AHSG ALB ALDOB AMBP ANG APOA1 APOA2 APOA4 APOA5 APOB APOC1 APOC2 APOC3 APOC4 APOH APOM ARF4 ARG1 ASGR2 ASS1 ATF5 ATP1B1 ATP5ME ATP5PF AZGP1 B2M BHLHE40 C1QB C1S C2 C3 C4BPA C5 C7 C8A CANX CCL14 CCL20 CCNI CD14 CD302 CFB CFH CFHR2 CFI CHCHD2 CMPK1 CNIH1 COX4I1 COX7C CP CPB2 CPN2 CTSB CTSL CYB5A CYP2A6 CYP2B6 CYP2C8 CYP2E1 CYP3A5 CYP3A7 DBI DHCR24 DHCR7 DNASE1L3 DPYS EEF1B2 EPHX1 ERRFI1 F12 F13B F2 F5 F9 FABP1 FAM3C FBP1 FGB FGL1 FN1 FTH1 FTL GAMT GATM GC GDF15 GK GPC3 GSTK1 GSTO1 HABP2 HAMP HBA2 HBB HBD HINT1 HP HPD HPX HRG HSD11B1 HSD17B11 HSD17B13 IFITM3 IGF2 IGFBP1 IGFBP2 IGFBP3 IL1R1 IL6ST ITIH1 ITIH2 ITIH3 ITIH4 KDELR2 KLF6 KNG1 LBP LDLR LECT2 LEPR LIFR LIPC LONP2 LRG1 LTAP1 MASP1 MASP2 MBNL2 MGST1 MS4A6A MT2A NFE2L2 NNMT ORM1 ORM2 OTC PCBD1 PCBP2 PEMT PGLYRP2 PHLDA1 PHYH PLIN2 PON1 PON2 PON3 PPP1R1A PRAP1 PRDX6 PROS1 PTEN PTGR1 PXDC1 RBP4 RCL1 RIDA SAA4 SAT1 SC5D SCD SCP2 SDC4 SELENOP SERPINA1 SERPINA3 SERPINA5 SERPINA6 SERPINA7 SERPINC1 SERPIND1 SERPINE1 SERPINF1 SERPING1 SHBG SLC20A1 SLC25A13 SLC27A2 SLC38A2 SLC38A3 SLC38A4 SLCO1B1 SPP2 ST6GAL1 SULT2A1 TF TIMP1 TLCD4 TMBIM6 TMED2 TMEM123 TMEM176A TMEM176B TMSB4X TRIB1 TTR UBA52 UBB UBC UGT1A1 UGT2B10 UGT2B7 UQCRB UQCRQ VNN1 VTN ZFAND5
Column: 41467_2023_42418_MOESM13_ESM.xlsx-Figure_5e-f_supp_figure_16c-d-Upregulated_in_mosaic_samples_in_spatial_transcriptomics
Caption: Source Data

Genes (60): A1CF AADAC ABCC2 ACSL4 AFM AGT AHSG APOC1 APOC2 ARG1 ATF5 ATP1B1 AZGP1 C5 CCNI CPB2 CYP2A6 CYP3A7 ERRFI1 F2 F5 F9 FGL1 FN1 GC GDF15 GPC3 HSD17B11 IGF2 IGFBP1 IGFBP2 IL6ST KLF6 LEPR LIPC LONP2 MASP1 MT2A OTC PON2 PON3 PRDX6 PROS1 PTGR1 RCL1 SCP2 SDC4 SLC25A13 SLC27A2 SLC38A2 SLC38A4 SLCO1B1 SPP2 SULT2A1 TF TLCD4 TMEM123 TMEM176B TTR ZFAND5
Column: 41467_2023_42418_MOESM13_ESM.xlsx-Figure_5e-f_supp_figure_16c-d-Common_60-genes_spatial_and_snRNAseq_up_regulated_in_mosaic_cells
Caption: Source Data

Genes (13): AFP AXIN2 CD34 DLK1 EPCAM GLUL GPC3 KIT LEF1 LGR5 LIN28B TBX3 THY1
Column: 41467_2023_42418_MOESM13_ESM.xlsx-Supplementary_figure_13-Unnamed_0
Caption: Source Data

Paper: PMC10628292
